Paper: PMC6935298
Gene lists read by software from the paper's tables and supplementary files (Rummagene). Names were converted to human gene symbols, whatever the organism studied; row order is not kept.

Column: v1.xml-Table_1-Kinase_Name
Genes (12): ABL1 CDK6 EGFR EIF2AK3 LIMK2 MET NEK2 PAK1 PDK1 RIPK1 SRC STK10
